Paper: PMC3749231
Gene lists read by software from the paper's tables and supplementary files (Rummagene). Names were converted to human gene symbols, whatever the organism studied; row order is not kept.

Column: pone.0070642.s013.xlsx-S8-Unnamed_2
Caption: proteins and 63 proteins with identified peptides matched to both human and mouse proteins (**Table S8**)  List of differentially expressed human proteins between control and citreoviridin-treated tumors. (XLSX)  Click here for additional data file
Genes (138): EPPK1, GAA, PIP4K2C, DDX27, AHNAK, FITM2, HDGFL2, PSMB3, GDAP1, DDRGK1, HECTD4, IDH1, YWHAZ, KRT14, RAPGEF6, VPS41, SP3, MARCKS, CXorf38, RBBP5, CYCS, DCP1A, LRP1, MSN, KIF13A, ARID3A, LIN28A, NAT14, NPC1, BCS1L, KIF13B, EIF2B5, FAM50A, ATG4B, CARMIL1, LDHA, PARK7, ALDOA, UBXN1, ACTN1, NEFM, GALNT2, UBA52, UBB, MRPL9, HDAC6, NME2, STXBP3, ISYNA1, METAP2, ATP6V1D, IPO8, ACTR10, PSME2, ARID3C, PYGL, PDAP1, NEFL, CTSC, OGT, SYNCRIP, PSMA2, RPL11, H2AB1, ENO1, CTAG2, TP53I3, GAN, MRM3, C2orf72, CLCC1, STARD9, THOC5, ANAPC1, FAU, SUPT5H, H2AB2, ACOX1, UBC, DRAP1, CLK3, GTF2H4, SPAG5, NSFL1C, SGPL1, PHKA2, CYRIB, CAND1, RBM3, KIFC1, GNG12, SKIC2, LDHB, ASL, PGK1, RPS27A, NCOA5, KIF1C, TMF1, DNAJC11, PPP4R3A, CDKN2AIP, RNPEP, MDH1, GPI, PCID2, GNL1, HDGFL3, NDC1, ACAT2, ACTR1A, FKBP1A, CFAP20, NUP58, ACTR1B, ATL2, BAZ1B, INTS5, RAD21, ACTN4, IMPA1, NFKB2, ALDOC, PGRMC1, DNPEP, FABP5, ATP13A1, MAP4, TXN, DDT, PSIP1, HSBP1, PSME1, MYOZ3, CMAS, C1QBP, CFDP1, KIF16B
